Paper: PMC7784081
Gene lists read by software from the paper's tables and supplementary files (Rummagene). Names were converted to human gene symbols, whatever the organism studied; row order is not kept.

Column: Table_3.xlsx-ST2A-Supplementary_Table_2A_2000_most_significantly_differentially_transcribed_genes_in_six_PD-L1_clear_cell_ovarian_cancer_OVA_CCC_versus_five_PD-L1-_OVA_CCC_corrected_p_0_05
Caption: Click here for additional data file
Genes (1823): PDSS1 ABLIM3 SLC25A51 FAM184A RBM25 KLRC2 P4HA1 SLC16A4 COMMD2 DPYD PCDHB9 MAL2 SEM1 METTL17 RCBTB2 POGLUT2 GSTO1 OR1N1 MTPAP SLC28A2 RMI1 TNN ANGPTL7 JAML MCMBP NUDT2 GDPD4 SCAND3 CCDC15 HMGN3 ABCC5 MDFIC SMARCAL1 P3H2 MRPS30 COBL TLR4 PSMD5 CCDC13 TLK1 SGMS1 SUFU SLC35F2 CRACDL TMEM176B ASTE1 WT1 CEP162 FIGN DMXL2 TMEM198 IL5RA TECPR1 ASPM RAB17 H1-7 SLC39A5 GPR18 COL27A1 WASHC2A EIF1AD KIF2C ANXA1 PPP1R3C CD83 MAP6 BEST1 SENP5 AAMDC HBG2 PLPP1 IL31RA CACNA1C ACP2 WDR1 MAP4K2 CAPRIN1 GANC RARB SFRP4 TAS2R50 NAPEPLD ZNF34 IMPG1 SPATC1 MSTO1 TCF7L2 ESR2 RECK COCH NFATC4 CARD16 ADCY2 CDH18 ATOH8 SUN1 BMP2K SLC26A7 DNM1 ZDHHC11 HCRTR1 TFPI VARS1 RNF186 CSNK2A3 MGAT2 PGR LGALS12 FGFR1OP2 RNF19B EML5 RNF113B SOBP LRRTM4 FOS KCNN2 XPA TDRD5 USP17L15 TASOR ARPC4 OR12D2 DSPP SANBR AKR1D1 C11orf96 PAQR3 SLC2A5 POLN CACHD1 FAT4 NEU4 AP5B1 SI PTGS2 NCAM1 PRF1 SPHKAP ATP2B4 IFIT1 OR5L1 NOTCH1 TMEM14C AMZ1 IRAK3 POPDC3 SLC4A10 OR2T4 SEMA6C RAF1 ATG3 PLEKHG4B GCOM1 RGMB RSRC1 TEX264 SOX5 GALM UAP1 SNCAIP ADCY6 ADCY4 SPTBN2 PI16 ACKR4 BTF3L4 ANKRD6 SMARCAD1 DDI2 HOXA9 SLAMF9 DPP7 UBE2D3 CR2 PLEKHG7 CCND3 BTBD19 SLC25A12 POGK NT5C3A SORL1 CGNL1 HSPB8 WNT5A CLDN20 OR5L2 CAB39L UTP25 DMBT1 TEKT4 IFIT1B BCL7B PSAT1 PCDHA11 GALC TDRD6 RNF148 HELB PROSER1 JDP2 CCDC6 CCNI TADA1 FAM90A1 GORAB CLCNKA NCKAP5 RBMS3 ILK PTGR1 DNAJC19 SVEP1 FOXN3 NPAS3 SLC38A2 TUSC3 C8B ACVRL1 ZNF346 PAK1IP1 FAM13C NCAPH JRK GSTM5 PARK7 BAMBI C8orf48 NCKAP1L ZNF502 PARG DSTYK SIRT1 CCDC198 ANKUB1 ZNF250 OR52B4 ALOX5AP TCOF1 ZNF280D HOXD8 LNX1 FAM117B CDKAL1 AGBL3 ESR1 SPATA31A3 SUGCT TTK NIM1K NMNAT1 CASP5 NTNG2 FDFT1 OR13C5 VEGFB RIMBP2 TMEM117 PGAM2 POLR2D TEX261 RAB10 ERCC6 PLCD1 STIM2 GALNT15 FNBP1L IGSF22 TMEM44 OR10G3 ZBTB34 C6orf163 ZC3H3 FOLH1 OR2T1 SPRYD7 SRGAP2C POLR2H ANKRD44 FNDC5 DYNC1I1 COMMD1 PASK NACAD NCR3LG1 FANK1 ABCD2 HARS2 SNED1 SEPTIN14 ADCY5 AMT PHTF2 UGDH CEP135 CDV3 NBPF12 PLAGL1 GRSF1 SH2D4A ANKZF1 ANKRD17 ABCD4 TCHH ITPRID1 SIPA1 TUBE1 RAB6D PCDHB6 TBXAS1 CDK5R2 ANGEL2 CADM3 CLIC4 EPHB4 SLIT3 CYP3A43 AMY1A EPHB3 CRB2 TRIM43B MYPN TMEM135 PRUNE1 YTHDC1 DUSP22 KIAA1143 MANSC4 CPNE3 OSR1 CCDC60 SPATA6L PGK2 CFAP70 DBR1 WHRN MTFR1L TIE1 MRTO4 DOK2 DAD1 PEX19 SLC5A6 KLHL7 OR2T27 TRIM64B CHRM2 ZFP37 ZAR1L PPM1A PREB GARNL3 DNAJC8 GPR65 SIM1 VLDLR ZNF619 OTX2 COL9A1 TRPC1 CAMKMT PRP4K ZNF79 CLASP2 FAM53C CCDC89 ATF3 FBXO30 NR0B2 RASSF3 FAM76A TENT5C CDK4 LRRC52 FARS2 PRDM11 NAA35 MON1A MAGEF1 CD101 TLCD4-RWDD3 SAA1 SPP1 MYT1L SBSPON CDC7 RFC3 SESN3 SHE ATP2B2 UTS2B AKR1C2 TRAF3IP2 TMEM140 ZBTB35 CNTLN KLRC3 SPIC TSEN15 GNPDA1 SHANK2 CADPS RNASE13 ADGRA2 LIX1 GFRA2 FDXACB1 STBD1 SNTG1 CATSPERE ECM2 FAM124A TNFRSF10A HOXA6 NOXA1 SMAD9 DCN PCDHGA7 CDK11A M1AP MTMR10 PER2 INVS SPDYE1 MR1 H2BC18 PRH2 ARMH4 POLM GRIN2B ATP6V0A2 ARHGAP11B FAM47E-STBD1 MAPK8IP1 OR52B2 PCDHGB5 FCGR1A OCLN SLC35G5 PCDHGA5 OGG1 MED19 ANTXR1 FAM161A PGBD5 CEP295 DPY30 ACTN2 OR9A2 PRPF3 DEUP1 PDHA2 TSG101 PCNX4 OMA1 BBS7 FOLR2 SDE2 RIMS2 FRG2B GPD1 TEK PIWIL1 OR52N4 SPTB TMEM63A SLC39A9 OGDHL IFNA2 TSBP1 ING3 SERPINI1 GRIP1 TMEM63B FCRL6 TBL2 EEFSEC SCUBE2 TBC1D30 CHD5 RUFY4 BST1 SLF2 C1orf94 EPHA7 C4A CCDC88C LAMA2 ZFHX2 LRP2 DUSP19 KLRC4 UBASH3B PRKG2 ALDH9A1 CAPN3 GCM1 ADAM21 LIN9 ZNF883 SLC35A1 CCDC25 USP17L8 TAS2R10 DEPDC7 PRDM1 PIAS3 MMP1 FANCE DCK MCM7 LAMB4 PCDHGB3 VPS50 TLR9 PRAMEF1 CD164 STX3 PEX1 NHEJ1 OR5T1 SPOCD1 ZNF717 IFIT5 GRXCR1 MSTN RNF13 DCLK3 ITPRID2 DEK OR2A42 DNAJC2 IGK FAM194C NAALADL2 ISCU CD2AP KCNA5 PRPF38A KRT5 NHP2 MTTP PCDHB4 RAB35 FBXO9 CDC14A DUSP1 FICD LCN8 ADH1B RFX4 PRPF39 RTN4 SLC12A9 LAG3 RSL24D1 MMP3 MCM2 TMEM236 GARIN1A CRMP1 POMK GPR85 HYCC1 HLA-DQA1 EXT2 HTATIP2 RYK CER1 GASK1B IL1R2 CCDC110 PTP4A3 GRIN3A PROB1 TRABD2A SINHCAF ZBTB5 GTF2E2 KRT76 KCTD8 MARVELD2 RER1 PIKFYVE ITGB1BP1 SYT1 TKTL2 LRRC66 TRIM51 DNAJB9 FZD4 VPS28 SORBS1 NALCN CTSB UMAD1 TBC1D14 NDST3 PLSCR5 CPSF2 SLC31A2 LMAN2L ZNF277 FREM1 GOLGA6L2 GJB7 FAR2 MYOF CLCC1 OR4N4 SHLD2 CD3D OR11G2 STK38 MFSD2B MDH2 MTRF1L SFMBT2 PPIAL4G SIAE C8orf58 TBX3 TRABD2B CDH9 SLC29A1 PUM3 KIF5A DMGDH TMT1B GAREM2 ZNF124 PARP2 SPRR1A XDH TSPYL6 CEP83 CLP1 HLTF N4BP2L2 STK25 KCNA4 DISC1 OR8K3 PCDHB14 GCSAML GAD1 NOAZFP TPP2 PLCL2 SNAI2 ARHGAP9 STARD13 DDIT3 SPATA31A6 SUMO4 TM9SF2 ARHGEF2 INS-IGF2 TMEM68 KLF9 RPGRIP1 VEGFA PAPPA2 UVSSA SLC25A33 ZNF451 GRM7 PSMB5 PGGT1B SF3B5 SNX10 NRL BBOF1 CTSV NOL9 OR4F16 EPS8 CAPRIN2 KCNH5 PYROXD1 SASS6 CD53 ORC1 SPSB2 TTC27 FASTKD2 GOLGA8F RFESD STK36 THNSL1 STRBP SLITRK3 STYK1 TAS2R14 PDCD1 PCDHB7 ZNF595 C4BPB ITGA7 NT5DC1 USP17L3 MDGA2 FAM169A AGXT2 GPN1 UBR3 NMD3 GATM CLEC5A PPP4R4 LRIG1 SLC4A8 LRRN1 MAP1A IFNA4 KLF10 HTR1F FZD7 LRRC8D TRIM48 ECD LAMC3 PROX1 ANKRD26 PCDHA7 ADGRD1 ZBTB26 FIP1L1 CMTM8 SERPINA6 TAS2R42 GRXCR2 ZBTB41 LMOD2 MEIS1 MAP3K8 IRF5 SLC9B2 SPATA9 B3GAT2 DCAF17 ST7L ALPL AIF1 P2RY14 CUBN CREB5 IMPDH1 MAF1 ZNF695 DOP1A S1PR3 CLMP SPRED1 TMEM217 AGR2 ACSM4 PRG4 CCDC7 AASS H2BC26 EZR FAM234B ISOC1 TUBGCP5 POLE4 PSMD4 PRR16 XKR4 OR10A6 ZNF572 RET C1QTNF9B ZNG1F GRID1 COL11A1 FAN1 SRFBP1 OR51F1 BLTP3A SLAMF7 SPATA31A1 PELO NLGN1 KCNAB1 COL4A3 KLHL18 LRRC17 CNNM4 LYAR TEKT2 HOXA1 CLEC2B GPR137B IGSF8 MYO3B OR10G8 ACVR1 DUOX2 TDG RHOBTB1 DDHD2 SPR BEND7 SLC2A12 FLRT2 KRT83 OR13C4 KIAA2013 OR8D4 MAPKBP1 ZNF10 OR4F21 ZKSCAN4 ADAM29 CRHBP LARP7 TMBIM1 ESYT3 NRXN2 USP13 OR2H1 ESCO2 BAHD1 USP17L4 OR52L1 BHLHE41 TRPM1 CPNE8 GMPR CCN4 BNIP3 XXYLT1 DNAAF2 NELL2 HLA-DPB1 COL17A1 PLG CEP41 ACAT1 NOD1 TCHHL1 CYP19A1 PCDHA3 CNGA1 SLC51A CLEC12A TRAPPC13 PFDN2 KPNA1 PADI2 GCC1 ATAD3B SPRR2D SALL2 ETFBKMT TPH1 CHL1 MAK GRIK2 FOXD4L5 LRFN2 B4GALT7 TMPRSS11A SNAPC4 BTBD18 HIPK1 YIF1A POTEG ABCF3 TUBA4B GCM2 TGM1 EXOG USP17L13 SRGAP2 DENND3 CDH10 FNIP2 NUCKS1 CD200R1 CRP RB1 NRXN1 ATRNL1 DOLK VEPH1 AGAP1 TSC22D2 DDR2 IMMP1L MUC3A PSMC3 FANCG MTERF4 FCN1 SLC17A3 IFI27L1 SMIM18 ZNF713 PTBP3 COL10A1 TGFBRAP1 FASTKD1 CD80 SOCS4 PNLIPRP1 OR13G1 SUSD5 FAM184B CWC27 BIN2 JADE2 RXFP2 LGALSL ERCC6L2 CYP27A1 LYZ RSBN1L ADCY10 PLCH1 SPMIP4 SLC28A3 OR14I1 SPDEF ATG2B TRIM6 COMMD9 PPFIA2 AK1 ZNF704 PDE7A CNST FAM90A10 TPH2 PCDHB13 GCNT1 FANCM RUFY3 FLI1 GYPC SLC5A7 PIP4K2C KLHL3 LTB4R UBE3C KANSL3 CFAP418 ENTREP1 ZNF117 DCHS2 ALOX5 GHR RGPD1 ZSWIM5 GNAQ PLCB2 PLK4 SAV1 F13A1 RABGAP1L UGT1A7 TMEM131L CUEDC2 EIF4E1B SPRY4 TNFRSF1A ERBB4 H2BC11 IARS2 THSD7A OPN1SW PPIAL4D OTUD6B USO1 ZFAND4 ALDH1B1 POLD3 RSBN1 SLC7A14 C11orf16 ZCCHC10 ATAT1 MICAL2 DRC9 NUTM2G ASIC3 UBE2E3 KIF24 CDKN2AIP ZNF394 BSCL2 LRRIQ4 CLVS2 MNS1 SYDE2 MOXD1 RNASE12 MYF6 SLCO2A1 NPY1R MAS1L NIF3L1 CPN2 PPP3CB ZFPL1 PSKH2 IL11RA ROR1 CENPC FBP1 ZNF354C USP48 SPATA17 SNX2 PRKAG2 AGPAT4 BMAL1 HOMER1 FAM161B FBXO8 ZNF804A WWC2 NLRP3 TUBB8 NDUFAF6 SORCS2 CYP21A2 NLRP14 ACAT2 ZCCHC24 MICB SULT1E1 RSPH9 NRG1 BAD TMEM52B ANKAR CCDC81 PBLD NFX1 ZBBX RAC1 CMKLR2 ENPP6 PCDHB15 H2BC21 KCNJ13 MTDH LRRC41 CCND2 RASSF5 STRADB LNP1 BCAT1 CHST2 PDPN SOX6 BMPR1B POU5F1B CAPN10 FGFR4 NAIP ZNF770 GSDMD NLRX1 MSANTD3 RAD54L ZNF501 NPSR1 TRIM14 ENPP1 SURF6 GPRIN2 CD1A KLHDC8B PLAAT2 CRNN VTI1B TRMT61B UCP2 RAET1E SATB1 PEAR1 CD63 C12orf60 ANO2 SYT16 CORIN RHPN1 TRIM49D1 STK17B MAP2 ABHD4 GYS2 TGM5 TALDO1 SNW1 OR5AK2 VNN2 TEX35 MIA2 LSG1 ACTR10 NCALD RNF32 PRDM9 PRKG1 SFMBT1 CNOT8 C5 TRIM21 PCF11 C1S ORAI1 TM2D1 TNPO3 GATA2 C9orf40 PCSK5 METTL15 TYRP1 ALPP ITPRIPL1 MAN2B2 NFYB UBXN4 SYNJ2 TTC9C WEE2 PLXNC1 ZNF589 GPATCH2L ELP6 PPP1R13B CREB3 OR1J4 CAPN11 COL6A5 DOCK2 FGD4 ITGB1 ANKRD20A1 KNG1 PIK3CB PENK ZNF189 UTS2 SNIP1 NUB1 PRRT4 KICS2 WDR11 TUBB2B ANAPC2 MMP17 ARSB MTERF2 GALNTL5 LRFN5 DNAI7 AQP7 RNASE3 CDC26 RAB29 CASP2 P2RX7 TRIM41 PCDHB11 WDR76 ZBTB7B RGS16 GLI3 ZNF620 TEP1 PDE2A FIGNL1 BPNT1 SCN4B HOXD1 ESPL1 HMBS TFB1M TM2D2 CYB5R4 STAG3 PTCHD3 UBQLN4 ASAP2 CACNA1B CLEC6A DBT ZFP57 SYT10 RDH14 SATB2 NMI GPX6 CD48 ZCCHC8 OR1S2 CEP55 CSKMT GPN3 NBL1 TRIB2 FREM3 KSR2 SELENOT RGS2 ABCC2 GABRR2 CNTNAP5 TMEM132C TMTC4 ELAVL2 SLC22A23 TRIM24 THBS3 SPATA31E1 ANK1 PRSS50 RXYLT1 ARFGEF3 RBM7 TAGLN BTNL2 POP1 NEK3 OR4L1 TGFBR2 CYB561A3 TECRL IFI44L SLC30A6 SERP2 OR13C9 SPTY2D1 TNXB WASHC3 OAS3 INTS11 ZNF12 SCG2 POTEM MMACHC BTD ANXA8L1 GPSM2 C2orf81 IGFN1 PAX4 RIGI PLOD3 OTUD1 RAMP3 ITM2B GRAMD1C ZNF692 MYNN UVRAG IPO13 EPHA4 ZRANB1 MRPS33 ADAM12 OR6C74 ZDBF2 MUCL3 MYL5 FOXI1 EPM2AIP1 OR2AE1 PEX5 NPTX2 CAMKV ATP1A2 RIC8B H2AC16 BET1 ARHGEF7 TET1 ANKRD66 PCCB ADCK2 H3-3A PTPRE DOCK4 CDH12 JAG2 AGRN WNT3A APBB1IP HERC5 SVIP EXOC3 ZNF789 ARPC5 DEFB1 SIPA1L2 ADGRB3 HTRA4 TMOD1 ARMC3 RANBP3L GIMAP4 DNAI4 GDF11 STK38L RGSL1 MED4 USP17L1 SLF1 ULBP2 PLSCR4 MTHFD2 RAD23B MTERF3 TXNDC16 CBX3 COL15A1 SOX2 GBP1 VANGL1 MRGPRX1 TRAM1 ZBTB39 OR10T2 PEX5L HRH2 CEP85 GLDN DAGLA HINFP ING1 SLC19A2 SSTR1 SPON1 TLX2 PLA2G4F TIAM2 CCRL2 MAP10 PRAMEF9 TMEM185B ATP6V1E2 OR4M1 TMEM39A HPSE2 CYSLTR2 TTF2 TDRD7 ID4 TRB CFL2 SLC29A3 CTAGE6 CSTF2T NIPAL3 ALDOB FAM135A TYW1B ANO7 H4C1 FGFR2 HMGXB3 SLC20A2 PNISR PIK3C2G DPY19L2 IKBKB SCEL TMEM175 CYP27B1 PCDHB16 WDPCP BBS9 DES GTPBP10 GRM6 CRY2 FSHR PLD4 ZDHHC23 ZBTB20 MCOLN3 PSD TSPAN18 DHX9 UBXN2B MERTK MTUS2 OR51I1 MAT1A MPZL1 FNDC9 SCGB2A1 OR5M10 B3GAT3 C9orf85 CNTN6 HDGF SLIT2 GJA5 NAALAD2 UBA7 MYH7 CD14 COPS4 RBM20 NPC1L1 LOC647264 MASTL MAML1 TRMO ESPNL NAA15 CCDC177 STK33 ABCA12 PRAMEF11 PGBD1 TAS2R20 RNASEL RSPH4A OR5V1 GOLPH3 MAN2A1 ASPN TSSK4 CNOT10 GLRX PAWR CHSY3 KLHL12 CPAP PLEKHA7 PRDX5 THAP5 TRAM1L1 MYH6 NCR2 VANGL2 CLDN1 SFSWAP PRAMEF5 C12orf75 SNRNP35 ARL10 PBX3 FAXC PRSS1 PCGF3 TMCC2 MRPS18B APIP EPCAM COL25A1 PRAMEF13 MGAT1 C2orf76 TSHR ZNF862 PCDHGA4 CXCL1 B3GNT4 PDE3A ATP10A PCM1 SAMD9L SLC44A1 IRAG1 EHMT2 BDNF OR8K5 MAP3K19 TRIM66 SLC18A2 FMN2 GRHL1 TADA3 POT1 ARMC1 ATL1 EMB BBS12 ZNF658 DNAJB6 PKD2L1 GMPPB STRIP1 RBM48 SYF2 TRIQK SPRR3 CR1 KCNJ3 SIRT3 CLRN1 CLDN24 MRC1 PCDH17 CD46 UGT2B7 RAB2A ANKRD33 PPP1R7 SLCO1C1 SLC22A8 TAS2R7 TMEM62 DCAF11 MBD6 IFNAR2 RNF8 RADIL OST4 CDH23 TEX47 DUT C10orf53 IGSF11 GLI2 STRN3 ARL1 TMEM139 XIRP2 RGPD8 CHST10 RAPH1 DCAF4L2 FIBIN RNASEH2B KCNQ3 SLC35G1 FEZF1 PCDHB8 HSPA1B USH1C GSTP1 NKX2-1 PDE4D FHIP2A PTPA INPP1 EPB41L4A INHA TMEM132D OR4K1 NOP58 KLF14 CEP85L NXPE1 GPHRB SLC6A12 MAD2L1BP CAST ZNF479 SLC45A3 ZNF354B FAM171A1 TOR1A CHFR MED17 HUS1B DCLRE1B PCDHB10 ZFP62 ZBTB6 NT5C1B-RDH14 CAND2 IMMP2L EFCAB7 BCL10 HTR3C XIRP1 SLC48A1 GAL3ST4 CTH ARL14EP ARHGAP20 USP21 GPR84 TAS2R19 MEGF6 OR5J2 FLNC TMSB10 REV1 ZNF483 ZNF318 RNF216 RGL2 PMPCB ATP13A2 SCG3 OR51G1 FRMPD2 GAB1 SMN1 MEX3A ACTR3 YEATS2 GPD1L DDX60L APC NALF1 B4GALT1 ALK OR10G2 PDCD1LG2 ZNF25 ADRA2A SLC20A1 F5 TUBGCP4 PIM1 SOAT1 PCLO SSBP3 MAMDC2 NR3C2 PGBD3 EPHB6 INCENP IQGAP2 CDSN ANO6 RASA4 GRB14 FAM178B CAMTA1 ALCAM ATG4C ETV5 MATCAP2 LST1 CLCN1 KLHDC7A MNX1 SLC35G2 ATF7 ABHD10 OR5AU1 SEMA4A ADAMTS12 CDK20 SELENOF TGDS NR6A1 ATP6V0A4 CAMP FUT8 TNFRSF10C ARMC12 HS1BP3 PLCXD3 NEK2 EGFR COPG1 HTR2B FMO1 PITRM1 OLFML3 CANX SNTG2 ZNF354A LIMD1 ADRB2 THYN1 ZNF32 RNASEH1 TUBA3D TIMP4 ASTN1 HAND2 TRMT61A RBKS ZNF138 EMILIN1 COX15 EFCAB14 ZNF664 CEP97 FOXL2NB VCPIP1 ZNF281 TCF7 SLC25A40 SCFD2 TIMCC UCK1 PRDX3 KCTD18 CFAP210 SKIC3 COL9A2 KRT2 GRM8 ACAD10 AK5 CLSTN2 AGT SLC6A13 BTG1 OR4A16 BTBD6 HDAC9 SLC4A3 AOPEP NFYC AMBP CARD11 TBXT GOLGA8J ISCA1 NOS1 ANGPTL1 CYTIP SUPV3L1 MYSM1 AQP6 RAD54B CSRP2 FKBP15 SOWAHA DDX56 SRGAP2B S100A2 IPO8 NRROS ZYG11B KCNV1 RRP15 ZC3HC1 OR5M3 OPTN CNGA4 DZIP1L OLFML1 ZNF718 DDX10 EVX2 DNAJC17 NUTM2D PCDHA13 CCNJL WDCP ZNF384 MTF2 KANSL1L ZNF680 AREG EMC7 KDM2B TENM3 GMFB PYCR2 EPHA3 NTM TMEM168 CD8A RNF182 GABRR1 MYO16 OR6N1 OSBPL6 STIL KIF11 GPR63 TLL2 PRKACB DDHD1 OTOF ETV3 LACC1 MFAP3 ATP1A4 KRT71 OR1J1 PCDHA4 POLR3A C7 PDGFRB RAB6C IFI27 NPY2R ZNF705A GPBAR1 HOXD3 YAF2 CAB39 CEP126 CDKN2C MLLT3 OR2L2 UNC5C GALNT6 APTX TRIM42 DPYS MMADHC DGLUCY PRRT3 METTL14 TMEM80 CHMP4C TCP11L2 RPIA PAX3 MAP1LC3B2 ARHGEF37 FCN2 ZNF662 OR51E2 CPA2 VOPP1 CEPT1 CYP4B1 ZNF367 PEX10 STC2 GOLM2 PPM1B
